Source: Rummagene, which extracts columns of genes from supplementary tables. Genes are given as human symbols even where the study used another organism, and not in the table's order.

Genes (11): ABCC3 RNF152 AIG1 FFAR3 LMO7 KCNH4 LSMEM1 ABCD2 APOL1 CD300LB CELSR2
Column: 41531_2025_Article_981.nxml-Table_1-Gene

Genes (372): BCL6 OSBPL5 FTH1 BCL2L11 ABCG1 SLAMF1 PLEKHO1 ATP2B4 CD69 LMO4 RNF157 HPGD TRERF1 SBF2 PCCA PLCB1 RPL32 KIAA0825 S100A6 ZC3HAV1 LGALS3 FAAH2 SNED1 STAM RPL21 HECW2 CYSLTR1 KLHL2 NFKBIZ GNA13 TXK RPL8 TMEM107 ATXN7L1 ANXA2 A2M RPL34 GREM2 AUTS2 TRABD2A TTN LUZP1 IFNG CASS4 LMNA HLA-DRA PELI2 RPL30 RIGI YES1 DUSP4 SLC40A1 CCDC141 SATB1 MYBL1 TAGAP ABTB3 CD48 RPL36 AQP3 EEF1G HERC6 MCTP2 ZBED4 RPS3A CCL4 RTKN2 FUT8 SMC4 LLGL2 ZNFX1 RBPJ RPL10A HLA-DPA1 TBXAS1 KLF6 EEIG1 IL2RA RPL36A NBL1 CEP128 SGMS1 GBP5 GZMK SFMBT2 IL4R SERINC5 RPL10 FAM117A BICRAL FKBP5 SMAD7 GSE1 TULP2 ADGRG1 COTL1 PMAIP1 YWHAH SLC12A6 RPL18A CROCC DUSP10 ABCC1 SESN3 FGFBP2 GAB3 ZFP36 RPS12 S100A10 GIMAP1 PREPL SETD7 LGALS1 MAP3K8 SAMD12 CEP78 UTY SOCS3 BACH1 SH2B3 IFNGR1 CD74 CDK6 TGIF1 SLA2 CDHR3 ZEB2 RPS5 TTC39B WASHC4 RETREG1 TXN SFMBT1 ETV3 SAMHD1 SEPTIN11 FKBP11 ARHGEF7 GNLY TRIM26 ITGA6 AFAP1 TEX14 STING1 SH3BP5 TC2N BATF RASGRF2 AREG PELI1 RADX SLC9A9 IFIT3 CCR4 PRF1 S100A4 PLEK NEDD9 IFIT5 MAL MID1IP1 ITGA4 RPL9 ITGB1 ACVR2A C1orf162 NKG7 GRK5 LETM2 NCALD RPS6 B4GALT5 LIPA GLUL SOS2 SNTB1 LDHB CDC42EP3 LRIG1 FOS RPS4Y1 GBP4 HLA-DPB1 TPT1 DDIT4 PDE4B IPCEF1 TNF CEMIP2 SMAD3 EEF1B2 IFI44 MATK PLEKHG2 UBASH3B MIA3 CRIP1 ANXA5 FAM13A GRAMD1B ANK3 HLA-DRB1 RPL4 TRIM59 RPL35A TRPS1 SSBP3 CD52 TAFA2 ADAM19 RPSA IFIH1 CTLA4 SLC2A3 VAV3 LYAR EDA USP46 PZP PDK3 NPC1 RPL13 BCL2 NELL2 TPST2 PLEKHA5 KANK1 H1-3 ARHGAP15 SYNE1 PLAC8 P2RY8 GZMB CCR6 CUBN TSHZ2 PTK2B RPL22 AOAH RPS25 RCBTB2 DDX60 IL12RB2 ZNF683 ASAP1 PRKN SLF1 INPP4B PLCL1 CSGALNACT1 GNAQ NR4A3 GOLGA8A NEU1 TIMP1 MDFIC TNFSF8 RPL5 MCF2L2 RPL12 WDR74 SYTL2 EEF1A1 GZMH APOL3 ABCB1 GCA PRSS23 IL4I1 FAM53B FRY SELL MYO6 JPT1 SPON2 ENPP2 MAP3K4 CORO7 ZFPM1 NSMCE1 RPS18 DRC8 TIGIT RNF149 PKIA RPS16 PLP2 FXYD5 NOSIP RPS8 RHEBL1 PDE4D TNFSF10 FHIT TSPAN5 ARHGAP26 SH3YL1 PTGER2 TIAM1 C21orf91 STOM ARRDC3 RIPK1 NFE2L3 PPP2R2B GPR183 RPL19 BACH2 NOCT DUSP2 PLB1 AGAP1 DHRS3 HLA-DQB1 GGA2 NFATC1 NICOL1 PRKCA LDLRAD4 AKNA ACTN4 CRYBG1 CDKN1A OASL RPS13 SLC45A4 PPARD GZMA RPL23 KCNQ1 LTA CCL5 TOX RPL11 ZFP36L1 JUNB EFHD2 CASK GAB2 FILIP1L ALOX5AP KIF5C SMC6 HSPB1 APOBEC3G ZBTB10 NPDC1 APBA2 ADAM23 HOPX SEMA4A CST7 HERC5 MB21D2 IKZF2 IFIT2 RPL39 SAMD3 PDGFD QTMAN ITGB7 KLRD1 CTSW C1orf21 TBC1D4 PGAP1 IFIT1 UST CCM2 KLRB1 TRADD ETV6
Column: 41531_2025_981_MOESM8_ESM.xlsx-Supplemental_Data_3-gene

Genes (109): P2RX7 ULBP3 PPP3CB SPI1 RASGRP1 IL12RB1 ULBP2 IL18RAP IL23A MICB CEACAM1 PRDX1 AZU1 HLA-A TGFB1 RNF19B B2M SCNN1B KIF5B HLA-F LILRB1 VAV1 STAP1 F2 CADM1 FCGR3A HLA-G GFER NKG7 MYD88 PVR STX7 TYROBP SH2D1A CD160 SLAMF6 ULBP1 PTPN6 DNASE1 NCKAP1L HLA-C HLA-DRA STAT5B CRK TUBB KIR3DL1 KLRD1 HLA-E ARRB2 GZMB GZMM EBAG9 CX3CR1 PRF1 FCGR2B KLRK1 SLAMF7 CTSH STXBP2 FADD TUBB4B CD2 HFE TUSC2 HLA-B CEBPG CORO1A TREM1 AGER ARL8B TAP2 SLC22A13 NLRP6 LAMP1 MICA IL18 KLRB1 AP1G1 HLA-DRB1 IL7R IL21 PTPRC ARG1 IL23R PIK3R6 NECTIN2 HAVCR2 XCL1 NCR3 EMP2 LYST RAB27A F2RL1 LAG3 ICAM1 LGALS9 ITGAM UNC13D PLEKHM2 NCR1 HPRT1 CRTAM SERPINB9 CTSC CD226 VAMP7 RIPK3 IL12A MR1
Column: 41531_2025_981_MOESM8_ESM.xlsx-Supplemental_Data_5-Genes

Genes (20): ABCD2 RNF152 CD4 KCNH4 CALCRL LSMEM1 CNIH2 NTSR1 VAMP4 CD300LB CCR1 CD19 CCR7 APOL1 AIG1 CELSR2 CD8A KCNQ4 PAQR4 LMO7
Column: 41531_2025_981_MOESM8_ESM.xlsx-Supplemental_Table_9-Target

Paper: PMC12078614
